Paper: PMC4774945
Source: Rummagene, which extracts columns of genes from supplementary tables. Genes are given as human symbols even where the study used another organism, and not in the table's order.

Column: main.nxml--Family
Caption: lesion count, and was consistently individually associated with this marker of disease severity (P<0.001) (**Table 3**)  SNPs bearing associations of CYP or MMP families and genes with CCM1 disease severityCYP4F2rs28669833rs12610962rs11085971rs1502924CYP8A1CYP19A1CYP24A1CYP27A1rs1048691CYP46A1CYP51A1MMP3
Genes (11): CYP4F8, CYP19A1, CYP4F11, CYP24A1, CYP27A1, CYP46A1, PTGIS, CYP4Z1, CYP51A1, CYP4F12, CYP27B1

Column: main.nxml--Gene
Genes (8): CYP51A1, CYP24A1, CYP27A1, MMP3, PTGIS, CYP4F2, CYP19A1, CYP46A1
